Paper: PMC8547217
Gene lists read by software from the paper's tables and supplementary files (Rummagene). Names were converted to human gene symbols, whatever the organism studied; row order is not kept.

Column: 41398_2021_1676_MOESM1_ESM.xlsx-Sheet1-Unnamed_1; 41398_2021_1676_MOESM1_ESM.xlsx-Sheet1-Unnamed_6
Caption: the biochemical data under the assumptions of normality and equality of variance (Supplementary Table **1**)  Supplementary Table 1
Genes (6): GRIA2, GRIA4, MAP2, GRIA1, GRIA3, SYP

Column: 41398_2021_Article_1676.nxml--Gene
Caption: to be associated with the development of the disease in patients with familial schizophrenia [**1**]  Patients'-specific genetic variantsTRIT1ATP6V0BFBXO38PCDH9SLC15A1C14orf43WDR93ARMC5HSD17B1HNRNPMZNF844
Genes (11): FBXO38, WDR93, ZNF844, TRIT1, ATP6V0B, ARMC5, PCDH9, MIDEAS, HSD17B1, SLC15A1, HNRNPM
